Source: Rummagene, which extracts columns of genes from supplementary tables. Genes are given as human symbols even where the study used another organism, and not in the table's order.

Genes (447): ABCA5, ABHD11, ABLIM1, ABLIM3, ACACB, ACKR1, ACKR3, ACO1, ACSL1, ACSL4, ACSL5, ACSM5, ACTA2, ADAMTS1, ADD3, ADM, ADRB2, AHNAK, AK5, AKR1C1, AKR1C2, AKR1C3, AKR7A3, ALDH1A1, ALDH1A2, ALDOC, ALPL, AMIGO2, ANGPTL4, ANPEP, ANXA1, ANXA3, AOC3, ARHGEF6, ARID5B, ARL4A, ASPM, ASS1, ATF3, ATP6AP1, ATP6V0B, AURKA, AVPR2, BCAS4, BCL6, BIN1, BIRC5, BMP6, BMX, BOP1, C1orf115, C2CD2, CA12, CA4, CAB39L, CACFD1, CANT1, CAPG, CAT, CAV1, CBX7, CCDC69, CCL2, CCNA2, CCNB2, CCND2, CCT3, CD24, CD248, CDC20, CDKN1C, CEACAM6, CELF2, CENPF, CENPM, CERS2, CFB, CFI, CLDN5, CLIC2, CLIP4, COBLL1, COL11A1, COL17A1, COL1A1, CORO2A, COX6C, CPED1, CPM, CRIM1, CRY2, CSN1S1, CSRP1, CTNNAL1, CTPS1, CTSD, CTSG, CXCL10, CXCR4, CYBRD1, DBNDD1, DCTPP1, DDX39A, DHRS3, DLGAP5, DMTN, DPP3, DPP4, DPYSL2, DSC3, DTYMK, DUSP1, DUSP6, ECHDC3, ECT2, EEIG1, EHBP1, EMP1, ENO2, ENPP2, EPHB1, ERCC6L, ESRP1, ETS2, EVL, EXOSC4, EZH2, EZR, F13A1, FABP4, FAM13A, FAM171A1, FAP, FAXDC2, FBLN1, FBLN2, FBLN5, FBXL6, FCER1A, FGFR3, FGL2, FKBP4, FLAD1, FMO2, FOS, FOXC1, FOXN3, FOXO1, FSTL1, FXYD1, FZD7, GABARAPL1, GATA3, GBE1, GGCT, GIMAP6, GLYAT, GNG11, GOLM1, GPM6B, GSN, GSPT2, GSTM2, GSTP1, GTSE1, GYG2, GYPC, HADH, HBA2, HBB, HGH1, HMGA1, HMMR, HOXC13, HPSE2, HSD17B11, ICAM2, IFI6, IFNGR1, INHBB, IRF7, IRS1, IRS2, ISG15, ITGA6, ITGA7, ITIH5, ITM2A, ITPR1, JADE1, JPH2, KANK1, KAT2B, KCNJ8, KCTD12, KIF15, KIF22, KIF23, KLF10, KLF2, KLF4, KLF6, KLHL29, KRT6B, KRT8, LAGE3, LAMC2, LAMTOR2, LDHB, LEP, LEPR, LIG1, LIMS2, LLGL2, LMNB1, LMO2, LPCAT1, LPL, LRP1, LRRC15, LRRN3, LSM4, LSR, LTB, LTBP4, LTF, MAGED2, MARCKSL1, MB, MBNL2, MBOAT2, MBOAT7, MCAM, MCM4, MDFIC, MDK, ME1, MELK, MET, MFGE8, MGLL, MIA, MIF, MISP, MMD, MME, MMP11, MMP28, MMP9, MOCS1, MRAS, MRPL12, MT1E, MT1X, MUC1, MXI1, MXRA7, MYBPC1, MYC, MYCBP2, MYCT1, MYL9, MYLK, NAT1, NAV2, NCALD, NCAPG, NDC80, NDN, NDRG2, NEDD9, NELL2, NFIB, NFIL3, NHERF1, NIPSNAP1, NIPSNAP3B, NME1, NME3, NMT2, NOTCH4, NPR1, NPR2, NPY2R, NR3C1, NR3C2, NRN1, NT5E, NUP210, NUSAP1, NVL, OAS1, OAS2, OASL, OGFRL1, OLFM4, OSBPL1A, OXCT1, P3H2, P3H4, PAFAH1B3, PAGR1, PARM1, PARP1, PC, PCNA, PDGFD, PDGFRA, PDZD2, PECAM1, PELI1, PELI2, PER2, PFKFB3, PHLDB1, PID1, PIK3R1, PLAGL1, PLAUR, PLEK2, PLIN2, PLS3, PLSCR4, PLTP, PNPLA2, POLR3K, PPL, PPP1R12B, PPP1R15A, PPP1R16B, PRC1, PRNP, PRR15L, PTGDS, PTGS2, PTK6, PTPRM, PTTG1, PYCARD, PYGL, QKI, RAB31, RACGAP1, RAD51AP1, RASSF7, RBPMS, RCAN1, RCBTB2, RCC1, RECK, RET, RGCC, RGL1, RGS2, RHOQ, RNASE1, RPL39L, RRAGD, RUSC1, S100A14, S100A4, S100P, S1PR1, SAMD4A, SDC1, SDF2L1, SELP, SERPINF1, SERPING1, SGCE, SGK1, SHCBP1, SIAH2, SLC12A8, SLC16A6, SLC16A7, SLC27A6, SLC34A2, SLC44A4, SLC50A1, SLC52A2, SLC7A10, SLC7A5, SLPI, SMC4, SNRNP25, SNRPB, SOCS3, SORD, SOX12, SPC25, SPRY1, SPRY2, SPTBN1, SPX, SQLE, ST14, STEAP4, STMN1, STX11, STXBP2, SYCP2, SYN2, TACC3, TAP1, TBC1D4, TESC, TFPI, TGFBR2, TGFBR3, THOC6, TIMELESS, TIMM17B, TIPARP, TLE4, TMEM97, TMOD1, TMT1A, TNS1, TOP2A, TP63, TPD52, TPM2, TRIP13, TROAP, TSHZ2, TSPAN1, TSPAN13, TSPAN7, TTC28, TTK, TTLL12, TUBA1C, TUBB6, TUFT1, TXNIP, TYMP, TYMS, UBE2C, UBE2S, UGP2, UNC5B, VWF, WLS, YBX3, ZFP36, ZNF552
Column: DataSheet_5.docx-2-Supplementary_table_S3_Results_of_WCGNA
Caption: that pleiotropy was unlikely to bias the causal relationship (all p-values > 0.05) ( **Table S1**)  Click here for additional data file

Paper: PMC9885086
